Source: Rummagene, which extracts columns of genes from supplementary tables. Genes are given as human symbols even where the study used another organism, and not in the table's order.

Genes (9): DDX6 FAM120A HSPA8 IGF2BP2 LRPPRC PABPC1 RRBP1 SYNCRIP YBX1
Column: 41419_2021_3943_MOESM5_ESM.docx-3-Gene
Caption: The expression level of AC073352.**1**  Supplementary Tables

Paper: PMC8254808
